Paper: PMC13772066
Gene lists read by software from the paper's tables and supplementary files (Rummagene). Names were converted to human gene symbols, whatever the organism studied; row order is not kept.

Column: ml6c00482_si_001.pdf-0-Unnamed_1
Genes (39): EGFR IGF1R CDK7 BRAF GSK3B KIT CSF1R EPHA2 INSR MAPK3 BMPR2 ACVR1B AKT1 AKT2 MAPK10 FLT3 ERBB4 IKBKB CDK2 DYRK1B FGFR2 CDK3 DCLK1 MAPK8 FGFR3 PTK2 CDK9 CHEK1 CSNK1D BTK AURKB COQ8A ERBB2 MAPK9 CSNK1G2 AXL AURKA CHUK ALK

Column: ml6c00482_si_001.pdf-0-Unnamed_2
Genes (43): FGFR2 CDK3 BRAF ACVR1B CHUK CHEK1 DCLK1 CSNK1G2 BMPR2 ALK CSNK1D DYRK1B AURKA FGFR3 CDK7 MAPK8 JAK3 COQ8A AKT1 CDK19 INSR CSF1R EPHA2 MAPK10 PTK2 CDK9 AURKB GSK3B JAK2 ERBB4 MAPK9 IGF1R MAPK3 ABL1 AKT2 AXL EGFR FLT3 CDK2 IKBKB KIT BTK ERBB2

Column: ml6c00482_si_001.pdf-0-Unnamed_5
Genes (42): PDGFRA RAF1 PLK1 PAK1 MAP2K1 SRPK3 NTRK1 PDPK1 RIOK2 SRC TEK MET MAP3K9 PIK3C2B PDGFRB MAP2K2 MAPKAPK2 ZAP70 PIM1 CDK16 MKNK1 PIM2 PIK3CG STK11 TGFBR1 TSSK1B PIK3CA ROCK2 PIM3 PAK2 NUAK2 MARK3 ULK2 MKNK2 PRKCE KDR MAP3K4 PLK4 STK32C RET PAK4 PLK3

Column: ml6c00482_si_001.pdf-0-Unnamed_6
Genes (48): KDR KIT PAK4 PIK3C2B MKNK2 ROCK2 NUAK2 MAP3K4 PIM2 STK32C MAPKAPK2 PAK1 MAPK11 TGFBR1 PIK3CA STK11 ZAP70 TSSK1B MAP3K9 PRKACA SRC PDGFRA RAF1 PAK2 PDPK1 NTRK1 RPS6KA3 MKNK1 TEK PLK1 CDK16 RIOK2 MAPK14 SRPK3 ULK2 MAP2K1 RET PDGFRB PIM1 PLK3 PIK3CG MET MARK3 PRKCE MAP2K2 TYK2 PIM3 PLK4
